Paper: PMC12272758
Gene lists read by software from the paper's tables and supplementary files (Rummagene). Names were converted to human gene symbols, whatever the organism studied; row order is not kept.

Column: mmc2.xlsx-Table_S2-Table_S2_differentially_expressed_genes_DEGs
Genes (231): AADAC ABCA8 ABCB1 ABLIM1 ABTB2 ADAMTS1 ADGRV1 ADH1B ALDH1A1 AMDHD1 ANGPT2 ANGPTL1 ANLN AOX1 APOBEC3B APOC1 APOD ASPM AURKA AVPR1A AXL BIRC5 BUB1B C11orf96 C1orf162 C3 C7 CALB1 CASP9 CCL2 CCN1 CCN2 CCN3 CCNB1 CCNB2 CCNE1 CD14 CD163 CDC20 CDH2 CDK1 CDKN1C CDKN3 CENPF CENPK CENPU CEP55 CFD CFH CHGA CIMIP2B COL11A1 COL4A3 COL4A4 CREM CTH CYBRD1 CYP11B1 DAPL1 DCN DDX3Y DKK3 DNAJC12 DNASE1L3 DPT DTL ECHDC3 ECRG4 ECT2 EFEMP1 EGR3 EIF1AY EMCN ENC1 EZH2 F13A1 FABP4 FBLN1 FBLN5 FGF12 FMO2 FMO3 FNDC5 FOXM1 GAS2L3 GEM GGH GINS1 GIPC2 GJC1 GPM6B GPX3 GPX8 GRAMD4 HACD4 HGF HMMR HOPX HOXA5 HSD3B2 HTR2B IER3 IGFBP3 IGFBP5 IGFBP6 IL33R INMT ITGA8 KCNK2 KCNN2 KCNQ1 KDM5D KIF11 KIF20A KIF4A KLHL29 KLHL4 LMOD1 LUM MAD2L1 MAFF MAMDC2 MATN2 MELK MMP2 MOXD1 MRAP MRC1 MT1M MYBL1 MYLK NANOS1 NAP1L5 NDC80 NEFL NFIL3 NGEF NKAIN1 NPC1 NPTX2 NPY1R NR4A2 NR4A3 NUF2 NXPH1 OGN OLFML3 OSBPL6 PBK PCLAF PDE10A PDE8B PDGFD PDGFRA PDZRN3 PENK PGAP1 PHYHIP PID1 PLA2G1B PLA2G4A PLAT PLN PMAIP1 PON1 PRC1 PRELP PRPS2 PTGDS PTGER4 PTH1R PTPRB PTTG1 RAB34 RACGAP1 RAI2 RALYL RAPGEF4 RARRES2 RASD1 RBP4 RIPOR3 RMI2 RPS4Y1 RRM2 RSPO3 S100A8 SCN7A SELENBP1 SEMA3B SEMA6A SEPTIN4 SERPINF1 SERPING1 SHCBP1 SHISA8 SLC16A9 SLC27A6 SLC30A10 SLCO2A1 SLITRK4 SORBS2 SPINK13 SPON1 SPP1 STEAP4 SVEP1 SYTL5 TAC1 TAGLN TCEAL2 TH THAP2 THBS1 TIMP4 TIPARP TKFC TOP2A TPX2 TTK TWIST1 TYMS UBE2C UBE2T USP53 WFDC1 ZBED1 ZNF331 ZNF367 ZNF404 ZWINT
